Gene lists read by software from the paper's tables and supplementary files (Rummagene). Names were converted to human gene symbols, whatever the organism studied; row order is not kept.

Genes (23): ABCC1 ACACA ACSL3 AIFM2 AKR1C1 AKR1C3 CARS1 CBS CISD1 FANCD2 FDFT1 FTH1 G6PD GSS HMOX1 KEAP1 NQO1 PGD SLC1A5 SLC7A11 SQLE STEAP3 TFRC
Column: Table1.DOCX-0-gene
Caption: Click here for additional data file

Paper: PMC10313068
